Paper: PMC8927724
Source: Rummagene, which extracts columns of genes from supplementary tables. Genes are given as human symbols even where the study used another organism, and not in the table's order.

Column: fgene-13-819699.nxml--Antibodies
Caption: images were captured for further observation. The antibodies for Western blot were listed in **Table 2**  Antibodies for Western blotTSG101CD9CD63SPARCL1FAKp-FAKAktp-AktGAPDHIgG H&L
Genes (6): CD63, CD9, GAPDH, PTK2, SPARCL1, TSG101
